Paper: PMC12056499 (part 1 of 6)
Source: Rummagene, which extracts columns of genes from supplementary tables. Genes are given as human symbols even where the study used another organism, and not in the table's order.

Column: CTM2-15-e70326-s004.xlsx-T16_D8-Unnamed_4
Genes (62): ADA, AHDC1, ANKRD52, C19orf47, CDC34, CHD8, CNOT3, COBL, CSF2RA, CSRNP2, CTSD, DBN1, DDR1, DDX39A, DESI2, DYNC1H1, EIF5A, FAM110A, FASN, FBXL19, FHIP1B, HLA-C, HPGD, IRS1, ITLN2, KLHL11, L1TD1, LRP1, MT-ATP8, MT-CO1, MT-CYB, MT-ND1, MT-ND2, MT-ND3, MT-ND4L, NCLN, PAK4, PCBP1, PET100, PLAAT3, PPP2R5E, RAB5IF, RBM25, RBM33, RNF19B, RPS12, RPS27A, RPS27L, RPS4Y1, SCAMP4, SDF4, SF1, SLC25A6, SNF8, TET3, TMUB1, TOR3A, TRIM71, UCP2, UTY, VANGL2, ZNF208

Column: CTM2-15-e70326-s004.xlsx-T16_D10-Unnamed_4
Genes (281): ABCA1, ACTA1, AGL, AGPAT2, ARMCX2, ARSL, ASMTL, ASRGL1, ATP5MC3, AXDND1, BAK1, BCL9, BCOR, BEND4, BEX3, BICD1, BIN1, C13orf42, CADM1, CALB1, CAMKV, CAPG, CAV1, CAV2, CAVIN1, CBR3, CCN1, CCND1, CCND3, CCNK, CD99, CDCA7L, CDIP1, CDK4, CHST9, CIMAP3, CLU, CMBL, CNMD, CNN1, CNN2, COL26A1, CRABP2, CRIPTO, CRTAP, CS, CSF2RA, CXCL12, CYP2S1, DBN1, DCAF7, DCTN1, DCTN3, DDT, DHRS4, DHRS4L2, DLL3, DPPA3, DTD1, DTNB, EID1, ELP1, ENO2, ENPP1, EPB41L1, ERC2, ESS2, ETV1, FADS2, FAM124A, FAM162A, FAM171B, FAM229B, FGF19, FILIP1, FOXH1, FOXM1, FXYD6, GAGE12C, GAGE12F, GAGE12G, GAGE12J, GAGE13, GAGE2A, GAGE2E, GAMT, GCNT2, GDF3, GGT1, GLO1, GPC3, GPR19, GPX2, GSTO1, GSTT2, GSTT2B, HAS2, HBB, HCFC1, HDAC7, HEY2, HFE, HHLA1, HLA-DPB1, HLA-F, HMGA1, HNRNPA1L3, HPDL, HPGD, HSPA1A, HSPA1B, HSPA8, IFITM1, IFITM3, IFT22, IFT46, IFT52, IFT70A, IL23A, IQSEC2, ITM2A, KCTD7, KHDC3L, LAMC2, LARGE2, LBH, LDAF1, LDOC1, LIMD2, LIN28A, LITAF, LRRC2, LSR, M6PR, MAEL, MAGED4, MAGED4B, MAP2K6, MAP4K1, MAPKAPK3, MAT2A, MDGA2, MIF, MLF2, MRPL4, MT-ATP6, MT-ATP8, MT-CO1, MT-CO2, MT-CO3, MT-CYB, MT-ND1, MT-ND2, MT-ND3, MT-ND4, MT-ND4L, MT-ND5, MT-ND6, MYADM, NANOG, NANOGP8, NEFL, NLRP7, NNAT, NODAL, NREP, NRSN2, OGDHL, OLFML3, OXT, P3H1, PAGE4, PCED1B, PCSK9, PCYT1B, PDCL2, PDPN, PDZD4, PEG10, PGD, PGM1, PHACTR4, PHC1, PHLDA1, PIK3R5, PIM1, PIMREG, PIWIL2, PLCXD1, PLPP1, PLSCR1, POMK, POU5F1, POU5F1B, PPP1R26, PRDM14, PRKAR1B, PRKCQ, PRODH, PSRC1, PTPRN, PXDN, PYY, QDPR, RAB13, RBM14, RBP1, REEP6, RFX5, RGS2, RHOC, RND2, RNF167, RNF220, RTKN, RTL8A, RTP3, S100A10, SALL2, SALL4, SC5D, SCGB3A2, SCNN1A, SERPINH1, SH3BGRL3, SHISA5, SLC16A2, SLC25A6, SLC2A3, SLC7A3, SNRPN, SPATC1L, SPDYE2, ST6GAL1, STMN1, STRADB, SUPT7L, SYPL1, TAF9B, TAGLN2, TCEAL4, THY1, TKFC, TMEM98, TPM1, TPM2, TRDMT1, TRMT10C, TRO, TSPYL4, TUBA1A, TUBB4A, TUBB4B, TUBG2, UBAP2, UCHL1, UCP2, VCAN, VENTX, VRTN, VSNL1, WASF1, WNK3, XAB2, ZC3HAV1, ZFYVE19, ZIC2, ZIC3, ZIK1, ZNF296, ZNF462, ZNF560, ZNF589, ZNF675, ZNF687, ZNF691, ZNF727, ZNF728, ZNF814, ZNF827, ZYG11A

Column: CTM2-15-e70326-s004.xlsx-M16-Unnamed_4
Genes (332): AARS1, ABHD14B, ACP6, ACSL4, ADAM8, ADAT1, ADISSP, AGTRAP, AIMP2, AK1, AKR1B1, ALDH7A1, ALDOA, ALG1, ALG12, ALKBH7, ANTKMT, APIP, APOC1, APRT, ARFGAP3, ARG2, ARHGAP17, ARHGAP42, ASL, ASPSCR1, ATP5MC2, ATP6V0C, BANP, BBS2, BCKDK, BCL3, BFAR, BOLA1, BOLA2-SMG1P6, BOLA2B, BRK1, C11orf24, CARHSP1, CASTOR1, CAT, CCPG1, CD2BP2, CDIP1, CDIPT, CDK4, CDT1, CENPV, CEP20, CERCAM, CFAP20, CFDP1, CGB1, CGB3, CGB7, CGB8, CHMP1A, CHRNA5, CIAO3, CIAPIN1, CIMAP3, CKLF, CLCN7, CMBL, CMTM3, COG4, COG8, COL21A1, COL9A3, COLGALT1, COMMD4, COMT, COMTD1, COPZ1, COQ9, CRELD2, CSNK2A2, CTU2, CYBA, DBNDD1, DCTN5, DCTPP1, DCXR, DDX28, DERA, DHODH, DNAJA3, DNPH1, DOLK, DPPA4, DSEL, DSN1, DUS2, E2F1, EARS2, EEF1AKMT1, EEF2K, EEF2KMT, EFHD1, EIF2D, EMC8, ERBB2, ERI2, ETV4, EXO1, FAIM, FAM234A, FANCA, FDPS, FLYWCH2, FSD1, GABARAPL2, GALNS, GALNT3, GAMT, GCHFR, GFER, GINS2, GINS3, GNE, GOT2, GPC4, GPX1, GRIN2D, GSPT1, GSS, GTF2H3, H1-2, H2AJ, HCFC1R1, HDHD5, HEATR3, HERPUD1, HLA-B, HMBS, HMGN5, HMOX2, HPRT1, HSBP1, HSD17B6, HSPA5, IFT38, IGSF8, INO80E, INSIG1, IQSEC1, ISG15, ISOC2, IST1, ITFG1, ITPK1, JAM3, JPT2, KARS1, KATNB1, KDELR1, KICS2, KIFBP, KLHL9, KNOP1, KRABD5, KREMEN2, KRT80, KRTCAP3, KYAT3, LAMB2, LDAH, LDLR, LPCAT2, LY6E, M1AP, MAP2K3, MCRIP2, MEAK7, METTL26, MGMT, MLST8, MMP15, MMP24OS, MPG, MPHOSPH6, MPI, MPV17, MRPS2, MRPS33, MRPS34, MSRB1, MT1X, MTRES1, MVD, NAE1, NAGPA, NANS, NAT1, NDRG3, NDUFAB1, NDUFB10, NINJ1, NLE1, NME3, NME4, NMRAL1, NOB1, NOMO2, NOMO3, NPIPA2, NPIPA3, NPRL3, NR1H3, NRSN2, NSMCE1, NT5DC2, NTHL1, NUBP2, NUDT16, NUDT21, NUP93, OGFOD1, OXLD1, PAICS, PDE4A, PDIA3, PDPK1, PEBP1, PEF1, PEG10, PEMT, PGP, PGRMC1, PHAF1, PHOSPHO2, PIAS3, PIGF, PIGQ, PIGW, PITX1, PJA2, PKMYT1, PLA2G12A, PLEKHG6, PLOD2, POLG2, POLR3K, PPIB, PRDM5, PRMT7, PSMD7, PTCD2, PTPMT1, PYCR1, QPRT, RAB13, RAD50, RCCD1, RHOF, RILPL2, RPL13, RPL26L1, RPP25L, RSL1D1, RXYLT1, SAC3D1, SEPHS2, SEPTIN9, SERPINH1, SGF29, SHCBP1, SIAH1, SIGMAR1, SLC18B1, SLC27A6, SLCO4A1, SLX1B, SNRNP25, SORBS3, SPATA33, SPNS1, SPRYD4, SPTLC2, SRBD1, SRCAP, STUB1, SULT1A1, TAF9B, TATDN3, TBL3, TCF25, TEDC2, TELO2, TENT4B, TEX264, THAP11, THOC6, TK1, TMC6, TMEM141, TMEM150A, TMEM186, TMEM219, TMEM52, TRAPPC2L, TRIM23, TRMT1L, TSC2, TUFM, UAP1, UAP1L1, UBALD1, UBFD1, UBIAD1, UBLCP1, UQCRC2, USB1, USO1, VAC14, VIPAS39, VKORC1, VPS35L, VPS4A, VSIR, WDR24, WWOX, YARS2, ZDHHC7, ZDHHC8, ZNF208, ZNF511, ZNF646, ZNF738, ZNF771, ZNF85, ZNF98

Column: CTM2-15-e70326-s004.xlsx-M22-Unnamed_4
Genes (113): ADSL, ALG12, AMDHD2, ATP5F1D, ATP5MC1, ATP6V1E1, ATXN10, BCL2L13, BCR, C22orf39, CBY1, CDC45, CFD, CHEK2, CKLF, CRELD2, CYB5R3, DCTPP1, DCXR, DDT, DGCR6L, DRG1, EIF1AY, EIF3D, EIF3L, EP300, EXOSC5, FASN, FBLN1, FBXO7, FOXRED2, GCAT, GTPBP1, HIKESHI, IRX4, KLK8, LAMTOR4, LGALS1, LSM4, MCAT, MCM5, MED15, MIF, MPST, MRPL18, MRPL24, MRPL39, MVD, MXRA8, NDUFA6, NDUFB10, NDUFB7, NIPSNAP1, NOL12, NTHL1, NUP50, PHF5A, POLDIP3, POLR2F, POP7, PPIL2, PRDX5, PRR14L, PSMD7, PUS1, RANBP1, RANGAP1, RBMY1A1, RBMY1B, RBMY1D, RBMY1E, RBMY1F, RBMY1J, RBX1, RPL26L1, RPS4Y1, RRP7A, RTCB, SAMM50, SCO2, SDF2L1, SELENOW, SF3A1, SH3BP1, SLC25A1, SLC25A17, SLIRP, SMARCB1, SNRPD3, SNU13, SREBF2, ST13, SUMF2, TBC1D22A, THOC5, TIPIN, TOMM22, TRABD, TRAPPC5, TRAPPC6A, TRIP6, TRMT112, TTLL12, TXN2, UBE2L3, UCP2, UFD1, USP9Y, WDR18, XPNPEP3, XRCC6, YWHAH, ZNRD2

Column: CTM2-15-e70326-s007.xlsx-M16_CTB-Unnamed_4
Genes (2154): AADAC, AARS1, ABAT, ABCA2, ABCA7, ABCB9, ABCC1, ABHD14B, ABLIM3, ACACB, ACAP1, ACAP3, ACBD6, ACCS, ACD, ACHE, ACOT2, ACP6, ACSL4, ACTN2, ACTR3C, ACVRL1, ADA2, ADAM12, ADAM28, ADAM32, ADAM8, ADAM9, ADAMTS1, ADAMTS16, ADAMTS3, ADAMTS4, ADAMTS6, ADAMTSL5, ADAP2, ADAT1, ADCY5, ADCY6, ADGRA2, ADGRG1, ADGRG2, ADH5, ADISSP, ADPRH, ADSL, AEBP1, AFAP1L1, AFG1L, AGFG2, AGTRAP, AIF1L, AIFM2, AIG1, AIMP2, AKAP5, AKAP6, AKNAD1, AKR1B1, AKR1E2, AKT1S1, ALCAM, ALDH16A1, ALDH18A1, ALDH1L2, ALDH3B1, ALDH3B2, ALDOA, ALG10B, ALG12, ALG3, ALOX15, ALOXE3, AMBN, AMDHD2, AMER1, AMN, ANAPC13, ANGPT4, ANGPTL1, ANGPTL4, ANGPTL5, ANKHD1-EIF4EBP3, ANKRD36C, ANKRD52, ANKRD9, ANKS3, ANO3, ANO5, ANO7, ANO9, ANTKMT, ANXA4, ANXA5, ANXA7, AP1G1, AP1S2, AP1S3, AP3M2, AP4B1, AP5B1, APELA, APLP1, APOBEC3F, APOBEC3G, APOBR, APOC1, APOL2, APOL4, APRT, ARCN1, ARG1, ARHGAP17, ARHGAP23, ARHGAP33, ARHGAP42, ARHGEF10L, ARHGEF19, ARHGEF38, ARID5B, ARL10, ARL17B, ARL4A, ARMC6, ARMCX1, ARMCX2, ARPIN, ARRDC2, ARSF, ARSL, ARX, ASAP3, ASB13, ASB7, ASH2L, ASL, ASPSCR1, ATAD3C, ATF6B, ATG16L2, ATIC, ATOSB, ATP10B, ATP13A1, ATP1A4, ATP2A1, ATP2A3, ATP5MC2, ATP6V0C, ATP6V0D1, ATP7B, ATP8B2, ATRAID, ATXN1, ATXN2L, ATXN7L1, AURKC, AVL9, B3GAT3, B4GALNT1, B4GALNT4, B4GALT3, BAG3, BAIAP3, BANK1, BANP, BBS5, BCAM, BCAP31, BCAS1, BCAS4, BCKDHB, BCKDK, BCL3, BEAN1, BFAR, BHLHA15, BHMT2, BIVM, BLOC1S5, BMP7, BNIPL, BOLA1, BPHL, BPNT1, BRK1, BRME1, BSN, BTBD8, C11orf24, C11orf65, C11orf68, C12orf60, C12orf76, C15orf61, C16orf86, C16orf95, C17orf100, C19orf44, C19orf73, C1QTNF4, C1orf226, C1orf56, C1orf74, C2orf72, C2orf81, C3orf18, C5orf34, C5orf63, C6orf89, CA13, CABLES1, CACFD1, CACNB1, CADPS2, CALB2, CALCB, CALHM2, CALML5, CAMK1D, CAMKV, CAPN12, CAPN6, CARD10, CARD11, CARD19, CARD9, CARHSP1, CASKIN1, CASP9, CASTOR1, CASZ1, CAT, CATSPERE, CAV2, CBLC, CCBE1, CCDC102B, CCDC122, CCDC136, CCDC138, CCDC146, CCDC148, CCDC159, CCDC169, CCDC171, CCDC184, CCDC191, CCDC22, CCDC33, CCDC38, CCDC39, CCDC59, CCDC60, CCDC71, CCDC74B, CCDC8, CCDC85B, CCL28, CCND1, CCNE1, CCNH, CCNI2, CCR7, CCSER1, CCZ1, CD109, CD164, CD200, CD2BP2, CD33, CD40, CD68, CD74, CDC14B, CDC23, CDC42EP2, CDH5, CDH8, CDIP1, CDIPT, CDK14, CDK18, CDK19, CDK20, CDK4, CDK7, CDKN2C, CDON, CDPF1, CDT1, CDYL2, CEBPD, CELSR3, CENPX, CEP170B, CEP19, CEP68, CEP70, CERCAM, CERT1, CES1, CES4A, CETP, CFAP119, CFAP157, CFAP20, CFAP206, CFAP263, CFAP298, CFAP300, CFAP45, CFAP46, CFAP47, CFAP58, CFAP74, CFAP91, CFDP1, CGA, CGB3, CGB5, CGB7, CGB8, CHCHD10, CHMP1A, CHMP4B, CHN2, CHP2, CHPF, CHRM1, CHRM3, CHST6, CHTF8, CHURC1, CIAPIN1, CIB1, CILP2, CINP, CISD2, CKLF, CKMT1A, CKMT1B, CLBA1, CLCA1, CLDN19, CLDN23, CLEC11A, CLEC12A, CLEC1A, CLEC2L, CLEC7A, CLEC9A, CLHC1, CLIP3, CLIP4, CLMB, CLMN, CLMP, CLN3, CLNS1A, CLSTN3, CLVS1, CLYBL, CMC4, CMKLR1, CMKLR2, CMTM3, CMYA5, CNIH3, COG8, COL10A1, COL11A2, COL16A1, COL17A1, COL1A2, COL21A1, COL26A1, COL27A1, COL3A1, COL4A3, COL9A3, COLGALT1, COMMD2, COMMD4, COMMD8, COMT, COPG2, COQ9, CORO1A, COTL1, COX20, COX4I1, CPED1, CPLANE1, CPLANE2, CPLX2, CPSF2, CPSF3, CPSF7, CPZ, CRABP2, CRACR2A, CRAMP1, CRAT, CREB3L2, CREB5, CREBBP, CREG1, CRELD2, CREM, CRIP3, CRIPTO, CRISPLD1, CRISPLD2, CROCC, CRTC3, CRYAB, CRYBA1, CRYBG1, CRYL1, CSNK2A2, CSRP1, CT55, CTAG2, CTBS, CTC1, CTNNBL1, CTNND1, CTPS2, CTSC, CTSF, CTSH, CTSO, CTU1, CTU2, CX3CR1, CXCL14, CXCL16, CYB561, CYB561D1, CYB5A, CYB5B, CYBA, CYP2R1, CYP2U1, CYP4V2, CYRIB, CYYR1, D2HGDH, DACH1, DBNDD1, DBNL, DBT, DCPS, DCTN5, DCTPP1, DCX, DCXR, DDA1, DDN, DDR2, DDX1, DDX25, DDX4, DEMA1, DENND1A, DENND2A, DENND6B, DEPDC4, DEPDC5, DESI1, DGCR6L, DGKQ, DGLUCY, DHCR7, DHFR, DHODH, DHRS4, DHRS4L2, DHX32, DHX58, DIMT1, DISC1, DISP2, DIXDC1, DLGAP3, DLL4, DLST, DLX6, DMAC2, DMC1, DMD, DMKN, DMTN, DNAAF8, DNAAF9, DNAH11, DNAH3, DNAJA2, DNAJA3, DNAJB11, DNAJB5, DNAJB7, DNAJC19, DNALI1, DNASE1, DNASE1L1, DNM1, DNM3, DNMT1, DNPH1, DOC2A, DOC2B, DOCK11, DOLK, DPEP1, DPEP3, DPM1, DPP7, DPPA5, DPRX, DPY19L2, DRAXIN, DRC12, DRC4, DRC7, DSEL, DSN1, DUSP10, DUSP19, DUSP22, DUSP28, DUSP3, DYNLL2, DYNLT1, DZIP1, DZIP1L, E2F4, EARS2, EBPL, ECI1, EDA, EDARADD, EDRF1, EED, EEF1AKMT1, EEF1AKMT4, EEF2K, EEF2KMT, EFEMP1, EFHD1, EFHD2, EFNA5, EFNB3, EGFLAM, EHBP1, EHD2, EHD3, EI24, EID2, EID2B, EIF2AK2, EIF2B3, EIF2D, ELAPOR2, ELF5, ELL3, ELMO1, ELMO3, ELOF1, EMC7, EMC8, EMG1, ENC1, ENHO, ENOX1, ENPP5, ENTPD5, EPHB4, EPHX1, EPM2A, EPN2, EPO, ERBB2, ERBB3, ERC2, ERG28, ERGIC2, ERI2, ERICH2, ERN1, ERO1B, ERVH48-1, ERVV-1, ERVV-2, ESD, ESRRB, ESRRG, ETFBKMT, EVI2B, EVI5L, EVL, EXO1, EXOG, EXOSC3, EXTL1, FAABTP, FABP7, FADS3, FAIM, FAM114A1, FAM117A, FAM131A, FAM156A, FAM161A, FAM162B, FAM171B, FAM174A, FAM174B, FAM216A, FAM217B, FAM227A, FAM234A, FAM241A, FAM3A, FAM43A, FAM8A1, FANCE, FAP, FARSA, FARSB, FASLG, FAT2, FBF1, FBRS, FBXL16, FBXL17, FBXL7, FBXL8, FBXO16, FBXO17, FBXO22, FBXO3, FBXO36, FCGRT, FCHO1, FDX1, FERMT2, FGFRL1, FH, FHIT, FJX1, FKBP10, FLYWCH2, FMN1, FMNL1, FMNL2, FN3K, FNDC10, FOLH1, FOSB, FOXJ1, FOXO3B, FPGS, FREM1, FRRS1, FRZB, FSD1, FTCDNL1, FTO, FUBP1, FUOM, FUT9, FXYD5, G6PC3, GAB1, GABARAPL2, GABBR2, GABRA3, GABRA5, GABRB1, GABRG3, GADD45B, GAL3ST1, GALNS, GALNT13, GALNT2, GALNT3, GALR2, GAMT, GAN, GAREM2, GATA5, GATD3, GBP1, GBP2, GBP4, GCNA, GCNT2, GCNT7, GCOM1, GCSH, GDAP1, GDE1, GEMIN6, GFER, GFM1, GFPT2, GGH, GGT1, GGT7, GHR, GIMAP4, GINS2, GINS3, GJA5, GK, GLB1L, GLI4, GLIPR1, GLIS2, GLRA3, GLUD2, GLYCTK, GMNC, GMNN, GMPPB, GNAO1, GNE, GNG2, GNG7, GOPC, GOSR1, GOT1, GOT2, GPATCH11, GPBAR1, GPC4, GPR137C, GPR141, GPR146, GPR180, GPR19, GPR3, GPR32, GPR4, GPR63, GPR78, GPR85, GPRASP2, GPRC5B, GPRIN1, GPX2, GRAMD1C, GRAMD2A, GREB1, GREB1L, GREM2, GRID2IP, GRIK4, GRIN2A, GRIN2D, GRINA, GRIP2, GRK5, GRM3, GSDME, GSE1, GSPT1, GSS, GSTM2, GSTO2, GSTT2B, GTF2E1, GTF3C6, GTSF1, GVQW3, GYS2, H1-2, H2AJ, H2BC12, H2BC15, H2BC21, H3-7, H3C10, H3C2, H3C3, H3C8, H4C8, H6PD, HABP2, HABP4, HAGHL, HAP1, HARS2, HAX1, HBE1, HCFC1R1, HDAC4, HDHD2, HDHD5, HEPHL1, HERPUD1, HEYL, HGS, HHEX, HHIPL1, HIF1A, HIGD1A, HLA-C, HLA-DMA, HLA-DPB1, HLA-DRB1, HLA-DRB5, HLA-G, HMBS, HMCN1, HMGN5, HMOX2, HNF4G, HNMT, HOPX, HOXB13, HOXB2, HPN, HPRT1, HRNR, HSBP1, HSD17B12, HSD17B14, HSD17B4, HSD17B7, HSD17B8, HSD3B7, HSP90AB1, HSPA12A, HSPA12B, HSPA5, HSPB1, HSPB7, HTR1D, HTR2C, HTRA4, HVCN1, HYAL1, HYAL4, HYKK, ICAM1, ICAM5, IFFO2, IFI30, IFI6, IFNLR1, IFT172, IFT38, IFT81, IFT88, IGBP1C, IGFBP2, IGFLR1, IGSF8, IGSF9B, IL12A, IL16, IL17D, IL17RC, IL17RE, IL18, IL1R1, IL1R2, IL1RAP, IL20RA, IL20RB, IL27, IL27RA, IL38, ILDR2, INAFM2, INCA1, INF2, ING2, INKA2, INPP4B, IQUB, IRAG1, IRAK1BP1, IRAK4, IRF2, IRX4, ISG15, ISOC1, ISOC2, IST1, ITFG1, ITFG2, ITGA1, ITGA2, ITGA2B, ITGB8, ITPK1, ITPKA, ITPRIPL2, IVNS1ABP, JAG2, JAM2, JAM3, JAML, JHY, JPH1, JPT2, JRK, JUN, KANTR, KARS1, KASH5, KATNAL2, KATNB1, KAZALD1, KCNA7, KCNAB1, KCNAB2, KCNE3, KCNG1, KCNH1, KCNJ15, KCNK6, KCNQ5, KCNV2, KCTD14, KCTD17, KCTD4, KCTD7, KDELR1, KDELR3, KGD4, KHDC3L, KIAA0513, KIF12, KIF21B, KIF26B, KIF27, KIFC3, KIRREL1, KIRREL2, KLC3, KLF16, KLF9, KLHDC9, KLHL13, KLHL22, KLHL31, KLHL9, KLRD1, KRABD4, KREMEN2, KRT23, KRT7, KRT80, KRT81, KRT86, KRT9, KRTCAP3, KSR2, KYNU, LACTB, LACTB2, LAMB2, LAMP5, LANCL2, LAP3, LAT, LAT2, LCA5L, LCAT, LCP1, LCTL, LDAH, LDHA, LDHD, LDLRAD3, LEPROT, LGALS12, LGALS3, LGALS3BP, LGR4, LHB, LIF, LIMD2, LINGO1, LIPC, LIPG, LIPT2, LMAN1, LMBRD2, LMF1, LMO1, LMTK1, LNPEP, LNX1, LONRF1, LOXL1, LOXL4, LPAR3, LPCAT2, LRG1, LRP3, LRP4, LRP5, LRRC20, LRRC32, LRRC41, LRRC49, LRRC51, LRRC61, LRRC63, LRRC75A, LRRC8E, LRRD1, LRRK1, LRRN1, LRRN4, LRRTM4, LSG1, LSM2, LTBR, LTK, LTV1, LUZP4, LXN, LY6E, LY6S, LY9, LYPLAL1, LYRM7, LYRM9, LZTFL1, LZTS1, LZTS3, M1AP, M6PR, MAB21L3, MACC1, MACROD1, MACROH2A2, MAFF, MAGEA4, MAGEA8, MAGEC1, MAGED1, MAGIX, MAGT1, MAL2, MALT1, MAMDC4, MAML2, MAMSTR, MAN1A2, MAN1C1, MAN2A1, MANF, MAP10, MAP2K3, MAP2K6, MAP3K1, MAP3K13, MAP3K14, MAP3K20, MAP3K21, MAP3K3, MAP3K5, MAP3K7CL, MAP4K1, MAP6D1, MAP7D2, MAP7D3, MAPDA, MAPK4, MAPK8IP2, MARVELD1, MASP2, MAT2A, MATN2, MC1R, MCCC2, MCM6, MCRIP2, MCRS1, MCTP2, MCTS1, MDFI, MDFIC, MDH1B, MEAK7, MED28, MEGF9, METAP2, METTL21C, METTL26, METTL8, MFAP5, MFF, MFSD1, MGAT3, MGAT4A, MGMT, MICAL1, MICALL2, MICOS10, MIMS2, MINAR1, MINDY1, MIX23, MLST8, MLX, MLYCD, MMACHC, MMP15, MMP2, MMP24OS, MOCOS, MOCS2, MOK, MON1B, MORF4L2, MORN1, MORN4, MPDU1, MPG, MPHOSPH6, MPO, MPP1, MPP3, MPP7, MPV17, MPV17L, MRC2, MRGPRX1, MROH6, MRPL10, MRPL36, MRPL4, MRPL43, MRPL48, MRPL52, MRPS14, MRPS2, MRPS23, MRPS33, MRPS34, MRPS6, MSRB1, MST1, MT1X, MTAP, MTHFR, MTHFSD, MTMR2, MTSS2, MUC20, MUC4, MVB12A, MYBPHL, MYCBPAP, MYH14, MYL4, MYL9, MYLK, MYLK3, MYO10, MYO16, MYO18A, MYO18B, MYO7A, MYOCD, MYRF, MYZAP, NAA35, NAAA, NAB2, NACAD, NAE1, NAGPA, NALF2, NANOG, NANS, NAP1L3, NAT1, NAT10, NCALD, NCAN, NCAPD3, NCBP1, NCBP3, NCEH1, NCF2, NCF4, NDE1, NDFIP2, NDRG3, NDUFAB1, NDUFAF2, NDUFAF3, NDUFB10, NDUFC1, NECAB1, NEFL, NEGR1, NEK6, NET1, NEU3, NEURL2, NFAT5, NFE2L3, NFIA, NFKBIZ, NHERF2, NHS, NIBAN2, NICN1, NINJ1, NINJ2, NIT2, NKIRAS2, NLRC3, NLRP1, NLRP9, NLRX1, NME3, NME4, NMNAT1, NMRAL1, NMRK2, NOAZFP, NOB1, NOMO2, NOMO3, NOTCH2NLC, NOTUM, NPAS2, NPC1L1, NPDC1, NPHP3, NPIPA1, NPIPA5, NPIPB12, NPIPB3, NPIPB4, NPR1, NPR2, NPRL3, NPW, NR1H3, NR2E3, NRM, NRP1, NRSN2, NRXN2, NSG1, NTHL1, NUBP2, NUCB2, NUDT12, NUDT16, NUDT16L1, NUDT17, NUDT18, NUDT21, NUDT7, NUDT8, NUP155, NUP54, NUP93, NUPR1, NUS1, NUTF2, NXPH3, NYX, OAZ3, ODAD4, ODAPH, ODC1, OGFOD1, OGG1, OLFML2A, OMA1, OMG, OPHN1, OPLAH, OPRK1, OPRL1, OR10D3, OR2F1, OR2W3, OR52N5, OR5P2, OR8B3, OR8G3, OSBPL9, OSCAR, OSCP1, OSTC, OTOGL, OTUB2, OTX1, OXGR1, OXLD1, OXTR, P3H2, P3H4, PACS1, PAGE2, PAGE4, PAGR1, PAICS, PALM3, PAM, PAM16, PAN2, PAOX, PAPOLA, PAQR4, PAQR8, PARVB, PAX4, PAX8, PCDHAC1, PCDHGC3, PCED1B, PCK2, PCLAF, PCOLCE, PCOLCE2, PCSK9, PCTP, PCYOX1L, PDCD5, PDE11A, PDE2A, PDE4A, PDE4D, PDGFB, PDGFD, PDIA3, PDIA6, PDLIM2, PDLIM4, PDPK1, PDPN, PDXDC1, PDZD7, PEBP1, PEF1, PEG10, PELI2, PENK, PEX10, PFAS, PFKM, PFN2, PGAP3, PGF, PGGHG, PGPEP1, PGPEP1L, PGRMC1, PHAF1, PHC1, PHETA2, PHF13, PHKG2, PHLDA2, PHLDB2, PHYHIP, PICALM, PID1, PIGC, PIGK, PIGS, PIGU, PIGW, PIK3AP1, PIK3C2G, PIK3CD, PIK3CG, PIK3R1, PIK3R5, PILRA, PIP5KL1, PITPNM2, PJA2, PKD1, PKMYT1, PLA2G12A, PLA2G15, PLA2G2A, PLAAT5, PLAC9, PLAGL1, PLB1, PLCB2, PLCD1, PLCG2, PLCXD2, PLD6, PLEK, PLEKHG4B, PLEKHG5, PLEKHN1, PLGRKT, PLIN5, PLN, PLOD1, PLP1, PLPP2, PLSCR2, PLTP, PLXNC1, PM20D1, PNP, POFUT1, POLR3D, POLR3E, POLR3K, POM121L2, POMT1, POPDC3, POSTN, POU2F3, POU5F2, POU6F2, PPARG, PPAT, PPIB, PPIL1, PPM1J, PPME1, PPP1R26, PPP2R1A, PPP4R3C, PPP4R4, PPRC1, PRAMEF12, PRAMEF19, PRDM16, PRDM5, PRDX4, PREP, PRICKLE3, PRIMPOL, PRKCH, PRKCQ, PRKCZ, PRKG1, PRMT6, PRMT7, PROKR1, PROM2, PROS1, PROSER3, PRPF6, PRPH2, PRR13, PRR20G, PRR23E, PRR5L, PRR7, PRRG2, PRRG4, PRRT1, PRRT1B, PRRT2, PRSS16, PRSS21, PRXL2B, PSEN2, PSMA4, PSMA8, PSMD7, PSMF1, PSTPIP1, PTCD2, PTGIS, PTGR2, PTK2B, PTP4A3, PTPN1, PTPRE, PTPRJ, PTPRM, PTPRS, PTPRZ1, PTRHD1, PUS10, PUS7L, PVRIG, PXMP4, PXN, PYCR2, PYCR3, QPCTL, QPRT, QSOX1, RAB12, RAB13, RAB26, RAB32, RAB3A, RAB40B, RAC2, RAD50, RAD51B, RADX, RAG1, RAP1GAP, RAP2A, RAP2C, RAPGEF3, RAPGEFL1, RARG, RASGEF1A, RASGRP2, RASIP1, RASSF6, RBBP4, RBBP7, RBFA, RBIS, RBKS, RBM18, RBM44, RBMS2, RCN1, RCN2, RCN3, REC8, REL, RELB, RELL2, RETREG1, RFPL4B, RFT1, RGL3, RGS17, RGS7, RHOG, RHOQ, RHOT1, RHOXF1, RHOXF2, RIBC2, RILP, RILPL2, RIMS4, RINL, RIPOR1, RMDN2, RMDN3, RMND5B, RNF112, RNF141, RNF157, RNF166, RNF207, RNF215, RNF222, RNF40, RNLS, RNPS1, ROBO1, ROR1, RPAP1, RPE, RPF2, RPL11, RPL13, RPL22L1, RPL26L1, RPP25L, RPS15A, RPS6KA5, RPS6KL1, RRAGD, RRAS, RRP36, RRP9, RSL1D1, RSPO4, RTEL1, RTN4IP1, RTN4RL2, RTRAF, RUSF1, RYR1, S1PR2, SAA1, SAC3D1, SALL2, SAMD15, SAMD4A, SAP30, SAT1, SBDS, SCAMP3, SCAMP5, SCAND1, SCD, SCEL, SCFD1, SCHIP1, SCN5A, SCO2, SCUBE3, SDCBP2, SDCCAG8, SDF2L1, SDF4, SEC11A, SEC22A, SEC22C, SEC24C, SEC24D, SEC61A1, SEC61G, SEL1L3, SELENOI, SEMA4F, SEMA4G, SEMA7A, SENP8, SEPHS2, SEPTIN1, SEPTIN11, SERGEF, SERP1, SERPINB5, SERPINB7, SERPINF1, SFMBT2, SFRP1, SFXN3, SFXN4, SGCB, SGCE, SGK3, SH2B2, SH2D2A, SH2D7, SH3BGRL, SH3GLB1, SH3PXD2A, SH3PXD2B, SH3RF2, SH3TC2, SHCBP1, SHF, SHROOM1, SHROOM4, SIDT2, SIGLEC14, SIGLEC5, SIGLEC6, SIGMAR1, SIPA1L2, SIRPA, SIRPB2, SIRT3, SIRT4, SIVA1, SKAP2, SKP2, SLC10A7, SLC12A4, SLC12A8, SLC12A9, SLC13A3, SLC15A3, SLC16A5, SLC17A7, SLC18B1, SLC20A1, SLC22A3, SLC22A31, SLC24A1, SLC25A16, SLC25A17, SLC25A34, SLC25A48, SLC26A2, SLC27A1, SLC27A3, SLC27A6, SLC28A2, SLC29A1, SLC2A10, SLC2A4RG, SLC2A6, SLC33A2, SLC35A4, SLC35B1, SLC35F5, SLC35H1, SLC36A4, SLC37A1, SLC38A3, SLC38A4, SLC39A3, SLC39A8, SLC43A3, SLC44A4, SLC49A3, SLC4A3, SLC4A4, SLC4A5, SLC4A8, SLC5A11, SLC5A5, SLC67A1, SLC7A10, SLC7A3, SLC7A6, SLC7A6OS, SLC8A3, SLC9A5, SLCO4A1, SMARCA2, SMARCD1, SMCO4, SMDT1, SMIM10, SMIM43, SMIM47, SMIM8, SMO, SMOC2, SMPD3, SMPDL3B, SMS, SMUG1, SMURF2, SNCAIP, SNPH, SNRNP25, SNTA1, SOCS1, SORBS2, SORBS3, SOX7, SP110, SPACA9, SPAG4, SPAM1, SPATA20, SPATA31C2, SPATA33, SPATA6L, SPATC1L, SPCS3, SPDYC, SPHKAP, SPIRE2, SPMAP2L, SPNS1, SPRYD4, SRCAP, SRGAP3, SRPRB, SRPX, SRRM2, SS18L2, SSH3, SSR2, SSR3, SSR4, ST3GAL5, ST6GALNAC3, ST6GALNAC4, ST8SIA4, STAG3, STAP2, STAR, STARD5, STEAP2, STIMATE, STK11IP, STK26, STK36, STMN3, STOML1, STOX1, STPG1, STRA8, STRIP2, STUB1, STX11, STXBP1, STYK1, SUB1, SUGT1, SULT1A1, SULT2A1, SUSD3, SUZ12, SV2A, SWAP70, SYN2, SYN3, SYNE4, SYNGR1, SYNGR3, SYNPO, SYS1, SYT12, SYT14, SYT17, SYT2, SYT3, SYT5, TAF1, TAF11L11, TAF1L, TAF4B, TAFA4, TAFAZZIN, TAMM41, TANC2, TAP1, TAP2, TAPBP, TATDN3, TBC1D4, TBC1D8B, TBCE, TBL3, TBX20, TBXA2R, TCAF2, TCEA3, TCEAL1, TCEAL7, TCEAL8, TCF24, TCF25, TCL1A, TCP11L1, TCP11L2, TCTA, TDRD12, TECTB, TEK, TENT5C, TEX19, TFAM, TFDP2, TFDP3, TFF1, TFR2, TGFB1, TGFBR1, THADA, THAP10, THAP8, THBS1, THEM4, THEMIS2, THNSL2, THOC6, THPO, THRB, THSD4, THTPA, THYN1, TIGD5, TIGD6, TIMM21, TIMM8A, TIMM9, TIMP4, TIPIN, TJAP1, TK1, TKTL2, TLCD2, TLCD5, TLE5, TLE7, TLR5, TM2D2, TM9SF1, TMC4, TMEM120A, TMEM125, TMEM126A, TMEM129, TMEM132B, TMEM139, TMEM141, TMEM169, TMEM179, TMEM184A, TMEM201, TMEM208, TMEM219, TMEM220, TMEM225B, TMEM229B, TMEM231, TMEM243, TMEM247, TMEM248, TMEM25, TMEM266, TMEM31, TMEM35B, TMEM39A, TMEM41A, TMEM45A, TMEM45B, TMEM52, TMEM64, TMEM72, TMEM81, TMEM86A, TMEM8B, TMOD1, TMPRSS3, TMT1A, TMTC1, TMX1, TNFAIP3, TNFRSF10C, TNFRSF1B, TNFSF4, TNNC1, TNRC6A, TNS1, TNS2, TNS3, TOM1, TOMM20, TOR3A, TP53I11, TPCN2, TRABD2A, TRAP1, TRAPPC2L, TRAPPC5, TREML2, TRHDE, TRIM33, TRIM34, TRIM47, TRIM75, TRIM9, TRMT1L, TRO, TRPC1, TRPM1, TRPT1, TSEN2, TSNARE1, TSNAX, TSPAN1, TSPAN17, TSPAN31, TSPAN8, TSPAN9, TSPO, TSPOAP1, TTC21A, TTC23, TTC27, TTC39B, TTI2, TTLL13, TTYH2, TUBB3, TUFM, TULP1, TUSC1, TUSC3, TXNDC2, TXNRD3, TYMP, TYW2, UAP1, UAP1L1, UBAC2, UBAP1L, UBLCP1, UCHL3, UCHL5, UGT3A1, ULBP1, ULBP3, ULK3, UNC13D, UQCC2, UQCRC2, USB1, USH1C, USHBP1, USO1, USP10, UTP14A, UTP18, UTP4, VAMP2, VANGL2, VASH2, VASN, VAX2, VCL, VEZF1, VEZT, VGLL1, VGLL3, VILL, VIPR1, VKORC1, VMA21, VMA22, VN1R1, VNN2, VPS35, VPS35L, VPS9D1, VSIG10L, VSIR, VSNL1, VWA7, VWCE, WARS2, WDR24, WDR5B, WDR64, WDR72, WDR90, WFDC2, WLS, WNK2, XAGE3, XBP1, XDH, XIRP2, XKR8, XPR1, XYLB, YARS2, YME1L1, YY2, ZBED8, ZBTB26, ZBTB3, ZBTB42, ZBTB8B, ZC3H18, ZC3H7A, ZC3H7B, ZC3HAV1L, ZCCHC10, ZDHHC13, ZDHHC19, ZDHHC24, ZDHHC5, ZDHHC7, ZFAT, ZFHX2, ZFP2, ZFP36L1, ZFP69, ZFP69B, ZFR2, ZHX2, ZHX3, ZIM2, ZKSCAN2, ZNF10, ZNF112, ZNF182, ZNF19, ZNF20, ZNF205, ZNF213, ZNF223, ZNF233, ZNF239, ZNF248, ZNF267, ZNF275, ZNF285, ZNF287, ZNF300, ZNF319, ZNF324B, ZNF334, ZNF341, ZNF382, ZNF385B, ZNF418, ZNF425, ZNF432, ZNF442, ZNF446, ZNF470, ZNF471, ZNF48, ZNF497, ZNF500, ZNF511, ZNF512, ZNF512B, ZNF516, ZNF540, ZNF547, ZNF549, ZNF550, ZNF559, ZNF568, ZNF577, ZNF578, ZNF585B, ZNF593OS, ZNF594, ZNF599, ZNF605, ZNF607, ZNF615, ZNF646, ZNF658, ZNF664, ZNF671, ZNF681, ZNF699, ZNF704, ZNF710, ZNF711, ZNF727, ZNF729, ZNF732, ZNF738, ZNF746, ZNF771, ZNF780A, ZNF787, ZNF792, ZNF841, ZNF846, ZNF85, ZNF853, ZNF860, ZNF880, ZNF98, ZNHIT2, ZSCAN31, ZSCAN5A
